Gene lists read by software from the paper's tables and supplementary files (Rummagene). Names were converted to human gene symbols, whatever the organism studied; row order is not kept.

Genes (5): HAAO EBP FOXD4L4 GTF2A1 CYP39A1
Column: v1.xml-Table_II-Unnamed_0; v1.xml-Table_III-Gene_s

Paper: PMC2829240
